Gene lists read by software from the paper's tables and supplementary files (Rummagene). Names were converted to human gene symbols, whatever the organism studied; row order is not kept.

Genes (6): ATP5PF, F8, F7, F2, F3, F5
Column: ijn-7-5693.nxml--Formulation
Caption: in the gels was 1 μg/mL. The composition of the gels is given in **Table 1**  Composition of gel formulationsF1F2F3F4F5F6F7F8

Paper: PMC3497893
